Source: Rummagene, which extracts columns of genes from supplementary tables. Genes are given as human symbols even where the study used another organism, and not in the table's order.

Genes (17): STAT5A, JUN, IL6, NAMPT, ITGAV, RIPK2, EGLN3, CXCR4, CXCL8, CXCL12, F3, NQO1, CCL2, PTGS2, UGCG, RUNX1, DUSP1
Column: MSB-19-e11462-s006.xlsx-Drug_targets-Gene_ID
Caption: Methods. These drugs were chosen irrespective of the results from the siRNA screen (Table **EV1**)  Table EV1  Click here for additional data file

Paper: PMC10698507
